Gene lists read by software from the paper's tables and supplementary files (Rummagene). Names were converted to human gene symbols, whatever the organism studied; row order is not kept.

Genes (8): ARC BARX1 CLDN6 DNAJB1 GAPDH HSPA6 HSPB1 SERPINH1
Column: 13018_2023_Article_3690.nxml--Gene
Caption: into fragments and transferred into 2 ml tubes, followed by the addition of TRIzol (**1**)  RT-PCR primer sequencesDNAJB1HSPB1BARX1HSPA6SERPINH1CLDN6ARCGAPDH

Paper: PMC10018937
